Source: Rummagene, which extracts columns of genes from supplementary tables. Genes are given as human symbols even where the study used another organism, and not in the table's order.

Genes (11): F8, F9, F11, MAMLD1, ATP5PF, F7, F2, F10, F5, F12, F3
Column: 13071_2026_7609_MOESM1_ESM.pdf-1-Generation

Paper: PMC13753488
